Paper: PMC9790807
Gene lists read by software from the paper's tables and supplementary files (Rummagene). Names were converted to human gene symbols, whatever the organism studied; row order is not kept.

Column: v1.xml-Table_1-Gene
Genes (7): ABCA7, ABI3, APOE, CD33, CR1, PICALM, TREM2
